Gene lists read by software from the paper's tables and supplementary files (Rummagene). Names were converted to human gene symbols, whatever the organism studied; row order is not kept.

Genes (27): ARMC9, CEP20, CEP43, DCAF1, GID8, KATNAL2, MAEA, MKLN1, NOLC1, NPAT, PAFAH1B1, RANBP10, RANBP9, RELCH, RMND5A, RMND5B, SMU1, SSBP2, SSBP3, SSBP4, TAF5, TBL1X, TBL1XR1, TBL1Y, TCOF1, WDR26, WDR47
Column: mmc3.xlsx-Raw_file-bait; mmc3.xlsx-Raw_file-baitGene; mmc3.xlsx-HCIP-bait; mmc3.xlsx-HCIP-baitGene; mmc4.xlsx-Sheet1-Bait; and 2 more

Genes (765): AAAS, AAMP, AAR2, ABCD3, ABCF1, ABHD12, ACAD11, ACAT1, ACOT9, ACSL3, ACTR1A, ACTR1B, ADD1, ADD2, ADD3, AFDN, AFG3L2, AGAP1, AGAP3, AGK, AGPS, AHCYL1, AIFM1, AKAP10, AKAP8L, ALDH18A1, ALDH3A2, AMPD2, ANK3, ANKRD17, ANP32A, AP2A1, AP2A2, AP2B1, AP2M1, AP3D1, AP4B1, AP4E1, ARHGAP10, ARHGAP26, ARIH1, ARL1, ARL13B, ARMC8, ARNT, ARRB1, ARRB2, ATAD1, ATAD3A, ATAD3B, ATP1A1, ATP2A1, ATP2A2, ATP2B4, ATP5F1C, ATP5PO, AUP1, BAG2, BAG5, BAG6, BAIAP2L1, BBS1, BBS2, BBS4, BBS5, BBS7, BBS9, BCLAF1, BDH1, BIRC6, BRIX1, BUB3, C10orf88, C12orf43, C1orf35, C2CD5, CACYBP, CAND2, CANX, CAPRIN1, CARM1, CCDC47, CCDC6, CCDC8, CCSER2, CCT2, CCT3, CCT4, CCT5, CCT6A, CCT6B, CCT7, CCT8, CDC123, CDC5L, CDC7, CDIPT, CDK4, CDK5, CDK5RAP1, CDK7, CDKAL1, CEP78, CHCHD3, CHCHD4, CHD4, CHPF, CHSY1, CKAP4, CLASRP, CLN6, CLNS1A, CLPTM1L, CNIH4, CNN3, CNNM4, CNP, COPS2, COPS3, COPS4, COPS5, COPS6, COPS7A, COPS7B, COPS8, CPT1A, CPVL, CRKL, CSNK2A1, CSNK2A2, CSNK2B, CTNNBL1, CUL4A, CUL4B, CUL7, CYB5B, CYC1, DAP3, DCAF1, DCAF16, DCAF7, DCTN2, DDA1, DDX1, DDX17, DDX18, DDX21, DDX23, DDX27, DDX3Y, DDX41, DDX5, DDX50, DENR, DGKE, DHRS2, DHRS7B, DHX15, DHX16, DHX30, DHX57, DHX9, DICER1, DIP2B, DISC1, DKC1, DLD, DNAJA1, DNAJA2, DNAJA3, DNAJB1, DNAJB12, DNAJB4, DNAJC1, DNAJC10, DNAJC11, DNAJC16, DNAJC2, DNAJC7, DNMT1, DPM1, DRAP1, DTD1, DYNC1H1, DYNC1LI1, DYNC1LI2, DYNLL1, DYNLL2, EARS2, EBNA1BP2, ECD, ECH1, ECI2, ECPAS, EFTUD2, EHD1, EHD4, EIF2B4, EIF2S1, EIF2S2, EIF2S3B, EIF3A, EIF3B, EIF3C, EIF3D, EIF3E, EIF3F, EIF3H, EIF3K, EIF3L, EIF3M, EIF5, EIF5B, ELOA, ENPP1, ERCC2, ERCC3, ESYT2, EXD2, EXOC1, EXOC2, EXOC3, EXOC4, EXOC5, EXOC6B, EXOC7, EXOSC6, EZR, FAF2, FAM120A, FAR1, FARSA, FASTKD2, FBXW8, FECH, FIBP, FKBP5, FKBP8, FKTN, FLAD1, FXR2, GALK1, GART, GCN1, GET4, GGNBP2, GID4, GID8, GLUD1, GMPS, GNAI2, GNB1L, GNB2, GNL1, GNL3, GNPAT, GPI, GPN3, GPRASP2, GPS1, GPX1, GPX4, GPX8, GRK6, GTF2B, GTF2H1, GTF2H4, GTF2I, GTPBP1, GTPBP4, GYG1, GYS1, H1-5, HACD3, HACL2, HADHA, HADHB, HAT1, HBS1L, HDAC3, HECTD3, HLA-A, HLA-B, HMGCL, HMGCR, HNRNPA1, HNRNPA1L2, HNRNPA2B1, HNRNPAB, HNRNPD, HNRNPF, HNRNPM, HNRNPR, HSD17B10, HSD17B12, HSD17B4, HSDL2, HSP90AA1, HSP90AB1, HSPA4, HSPA4L, HSPA9, HSPBP1, HSPD1, HTRA2, HUWE1, IBA57, ICMT, IFRD2, IGF2BP1, IGF2BP2, IGF2BP3, IK, IKBIP, ILF2, ILF3, ILKAP, IMMT, IQGAP1, IRAK1, JMJD6, JPH1, KARS1, KDELR1, KDELR2, KHSRP, KIF16B, KIF21A, KIF2A, KIFBP, KPNA2, KPNA3, KPNA4, KPNB1, KYAT3, LAGE3, LANCL2, LARP4, LDB1, LEMD3, LETMD1, LLGL1, LLGL2, LONP1, LPCAT1, LRPPRC, LRRC1, LRRC47, LRRC59, LUC7L2, LYAR, MAEA, MAGED1, MATR3, MAVS, MCAT, MCM5, MCM6, MCM7, MCTS1, METAP2, METTL13, METTL15, MFAP1, MICU2, MINDY4, MISO1, MKLN1, MMADHC, MMS19, MOGS, MORC4, MPI, MRE11, MRM3, MRPL12, MRPL37, MRPS18B, MRPS22, MRPS23, MRPS27, MRPS31, MRPS34, MRPS35, MRPS5, MRPS7, MRPS9, MSN, MTCH2, MTDH, MTHFD1, MTHFD1L, MTHFD2, MTPAP, MTREX, MUL1, MVK, MYBBP1A, MYO9B, NAA15, NARS1, NAT10, NAT14, NBN, NDE1, NDEL1, NDUFA13, NDUFB4, NDUFS1, NDUFS3, NEK9, NFKBIL1, NFS1, NHP2, NMD3, NMT1, NOP2, NOP56, NOP58, NOSIP, NPLOC4, NPM1, NR3C1, NRDC, NRDE2, NTPCR, NUCLEOLIN, NUDC, NUP62, OBSL1, OCRL, OMA1, ORC4, P3H1, P3H4, P4HA1, P4HA2, P4HB, PABPC1, PACSIN2, PACSIN3, PAFAH1B2, PAFAH1B3, PARN, PASK, PAWR, PAXBP1, PCBP1, PCBP2, PCCA, PCMT1, PDCD2, PDCD5, PDCL, PDHA1, PDIA5, PDIA6, PDLIM7, PFDN1, PFDN2, PFDN4, PFDN5, PFDN6, PFKP, PFN2, PGRMC1, PGRMC2, PHGDH, PHLDB3, PI4KA, PIP4K2A, PIP4K2B, PIP4K2C, PKN2, PLBD2, PLD1, PLD2, PLOD1, PNMA2, PNPLA6, POLD1, POLR1B, POLR1C, POLR1E, POLR1F, POLR1G, PPA1, PPFIA1, PPIB, PPIC, PPIL4, PPM1G, PPP1R12A, PPP2R1A, PPP2R1B, PPP2R2A, PRAF2, PREB, PRKD1, PRKDC, PRMT2IP, PRPF19, PRPF31, PRPF38A, PRPF4, PRPF6, PRPF8, PRPS1L1, PSMA2, PSMA3, PSMB1, PSMB4, PSMB5, PSMB6, PSMC1, PSMC2, PSMC3, PSMC6, PSMD1, PSMD11, PSMD12, PSMD13, PSMD14, PSMD4, PSME3, PTBP1, PTCD3, PTK2, PTPMT1, PTPN1, PTRH1, PTRH2, PWP2, PXK, QKI, QPCTL, QSOX2, RAB11FIP1, RAB11FIP2, RAB11FIP5, RAB13, RAB5C, RAD23B, RAD50, RAE1, RANBP10, RANBP9, RAP1A, RARS1, RASA2, RBBP7, RBM25, RBMX, RCC2, RCN2, RDX, RFC4, RHBDD2, RHOT1, RHOT2, RIOX2, RMND5A, RPL10, RPL10A, RPL11, RPL13, RPL14, RPL15, RPL18, RPL22, RPL26L1, RPL27, RPL28, RPL3, RPL34, RPL35A, RPL36, RPL4, RPL5, RPL6, RPL7, RPL7A, RPL9, RPLP0, RPLP1, RPLP2, RPN1, RPN2, RPS10, RPS15, RPS15A, RPS16, RPS17, RPS19, RPS2, RPS20, RPS24, RPS3A, RPS4X, RPS4Y1, RPS6, RPS7, RPS8, RPS9, RPSA, RSL1D1, RSRC1, RUVBL1, S100A14, SACM1L, SAMHD1, SARS2, SART1, SART3, SCCPDH, SCO2, SDHA, SEC23A, SEC24C, SEC61A1, SEC61B, SEH1L, SELENON, SERBP1, SERPINB7, SF3A1, SF3B1, SF3B2, SFXN4, SIRT1, SLC16A1, SLC1A5, SLC25A22, SLC25A3, SLC25A6, SLC27A2, SLC27A4, SLC3A2, SLC7A5, SMAD2, SMAD3, SMAD9, SMU1, SMYD4, SNAP23, SNRNP200, SNRNP40, SNRNP70, SNRPB, SNRPC, SNRPD2, SNRPD3, SNW1, SNX11, SNX18, SNX33, SNX9, SPNS1, SPTLC1, SPTLC2, SQSTM1, SRP14, SRPK1, SRPRA, SRPRB, SRRM1, SRSF1, SRSF6, SRSF7, SSBP1, SSBP2, SSBP3, SSR1, SSR3, SSR4, STIP1, STK11IP, STOML2, STRN, STUB1, SUPT5H, SYNCRIP, TAF6, TAF9, TARS2, TBL1X, TBL1XR1, TBL1Y, TBL3, TCAF1, TCAF2, TCERG1, TCF25, TCP1, TECR, TFIP11, THRAP3, TIMELESS, TIMM50, TMCO1, TMEM161A, TMEM165, TMEM237, TMEM33, TMEM43, TMPO, TMX3, TNPO1, TOMM20, TOMM70, TP53, TRAF7, TRIM25, TRIM26, TRIP6, TRPT1, TTC5, TUB, TUFM, TULP3, TXNDC5, UBAC2, UBE2O, UBR5, UFD1, UFL1, UGDH, UMPS, UNC45A, UQCRC2, USP11, USP15, USP39, USP47, USP7, USP9X, UTP6, UTRN, VANGL1, VAPA, VAPB, VASP, VBP1, VCP, VDAC1, VDAC2, VDAC3, WDR11, WDR13, WDR26, WDR3, WDR36, WDR45B, WDR48, WDR55, WDR6, XRCC5, XRCC6, YME1L1, YPEL5, ZC3HAV1, ZFPL1, ZMYM1, ZNF529, ZZEF1
Column: mmc3.xlsx-HCIP-prey; mmc3.xlsx-HCIP-preyGene; mmc4.xlsx-Sheet2-prey

Genes (764): AAAS, AAMP, AAR2, ABCD3, ABCF1, ABHD12, ACAD11, ACAT1, ACOT9, ACSL3, ACTR1A, ACTR1B, ADD1, ADD2, ADD3, AFDN, AFG3L2, AGAP1, AGAP3, AGK, AGPS, AHCYL1, AIFM1, AKAP10, AKAP8L, ALDH18A1, ALDH3A2, AMPD2, ANK3, ANKRD17, ANP32A, AP2A1, AP2A2, AP2B1, AP2M1, AP3D1, AP4B1, AP4E1, ARHGAP10, ARHGAP26, ARIH1, ARL1, ARL13B, ARMC8, ARNT, ARRB1, ARRB2, ATAD1, ATAD3A, ATAD3B, ATP1A1, ATP2A1, ATP2A2, ATP2B4, ATP5F1C, ATP5PO, AUP1, BAG2, BAG5, BAG6, BAIAP2L1, BBS1, BBS2, BBS4, BBS5, BBS7, BBS9, BCLAF1, BDH1, BIRC6, BRIX1, BUB3, C10orf88, C12orf43, C1orf35, C2CD5, CACYBP, CAND2, CANX, CAPRIN1, CARM1, CCDC47, CCDC6, CCDC8, CCSER2, CCT2, CCT3, CCT4, CCT5, CCT6A, CCT6B, CCT7, CCT8, CDC123, CDC5L, CDC7, CDIPT, CDK4, CDK5, CDK5RAP1, CDK7, CDKAL1, CEP78, CHCHD3, CHCHD4, CHD4, CHPF, CHSY1, CKAP4, CLASRP, CLN6, CLNS1A, CLPTM1L, CNIH4, CNN3, CNNM4, CNP, COPS2, COPS3, COPS4, COPS5, COPS6, COPS7A, COPS7B, COPS8, CPT1A, CPVL, CRKL, CSNK2A1, CSNK2A2, CSNK2B, CTNNBL1, CUL4A, CUL4B, CUL7, CYB5B, CYC1, DAP3, DCAF1, DCAF16, DCAF7, DCTN2, DDA1, DDX1, DDX17, DDX18, DDX21, DDX23, DDX27, DDX3Y, DDX41, DDX5, DDX50, DENR, DGKE, DHRS2, DHRS7B, DHX15, DHX16, DHX30, DHX57, DHX9, DICER1, DIP2B, DISC1, DKC1, DLD, DNAJA1, DNAJA2, DNAJA3, DNAJB1, DNAJB12, DNAJB4, DNAJC1, DNAJC10, DNAJC11, DNAJC16, DNAJC2, DNAJC7, DNMT1, DPM1, DRAP1, DTD1, DYNC1H1, DYNC1LI1, DYNC1LI2, DYNLL1, DYNLL2, EARS2, EBNA1BP2, ECD, ECH1, ECI2, ECPAS, EFTUD2, EHD1, EHD4, EIF2B4, EIF2S1, EIF2S2, EIF2S3B, EIF3A, EIF3B, EIF3C, EIF3D, EIF3E, EIF3F, EIF3H, EIF3K, EIF3L, EIF3M, EIF5, EIF5B, ELOA, ENPP1, ERCC2, ERCC3, ESYT2, EXD2, EXOC1, EXOC2, EXOC3, EXOC4, EXOC5, EXOC6B, EXOC7, EXOSC6, EZR, FAF2, FAM120A, FAR1, FARSA, FASTKD2, FBXW8, FECH, FIBP, FKBP5, FKBP8, FKTN, FLAD1, FXR2, GALK1, GART, GCN1, GET4, GGNBP2, GID4, GID8, GLUD1, GMPS, GNAI2, GNB1L, GNB2, GNL1, GNL3, GNPAT, GPI, GPN3, GPRASP2, GPS1, GPX1, GPX4, GPX8, GRK6, GTF2B, GTF2H1, GTF2H4, GTF2I, GTPBP1, GTPBP4, GYG1, GYS1, H1-5, HACD3, HACL2, HADHA, HADHB, HAT1, HBS1L, HDAC3, HECTD3, HLA-A, HLA-B, HMGCL, HMGCR, HNRNPA1, HNRNPA1L2, HNRNPA2B1, HNRNPAB, HNRNPD, HNRNPF, HNRNPM, HNRNPR, HSD17B10, HSD17B12, HSD17B4, HSDL2, HSP90AA1, HSP90AB1, HSPA4, HSPA4L, HSPA9, HSPBP1, HSPD1, HTRA2, HUWE1, IBA57, ICMT, IFRD2, IGF2BP1, IGF2BP2, IGF2BP3, IK, IKBIP, ILF2, ILF3, ILKAP, IMMT, IQGAP1, IRAK1, JMJD6, JPH1, KARS1, KDELR1, KDELR2, KHSRP, KIF16B, KIF21A, KIF2A, KIFBP, KPNA2, KPNA3, KPNA4, KPNB1, KYAT3, LAGE3, LANCL2, LARP4, LDB1, LEMD3, LETMD1, LLGL1, LLGL2, LONP1, LPCAT1, LRPPRC, LRRC1, LRRC47, LRRC59, LUC7L2, LYAR, MAEA, MAGED1, MATR3, MAVS, MCAT, MCM5, MCM6, MCM7, MCTS1, METAP2, METTL13, METTL15, MFAP1, MICU2, MINDY4, MISO1, MKLN1, MMADHC, MMS19, MOGS, MORC4, MPI, MRE11, MRM3, MRPL12, MRPL37, MRPS18B, MRPS22, MRPS23, MRPS27, MRPS31, MRPS34, MRPS35, MRPS5, MRPS7, MRPS9, MSN, MTCH2, MTDH, MTHFD1, MTHFD1L, MTHFD2, MTPAP, MTREX, MUL1, MVK, MYBBP1A, MYO9B, NAA15, NARS1, NAT10, NAT14, NBN, NDE1, NDUFA13, NDUFB4, NDUFS1, NDUFS3, NEK9, NFKBIL1, NFS1, NHP2, NMD3, NMT1, NOP2, NOP56, NOP58, NOSIP, NPLOC4, NPM1, NR3C1, NRDC, NRDE2, NTPCR, NUCLEOLIN, NUDC, NUP62, OBSL1, OCRL, OMA1, ORC4, P3H1, P3H4, P4HA1, P4HA2, P4HB, PABPC1, PACSIN2, PACSIN3, PAFAH1B2, PAFAH1B3, PARN, PASK, PAWR, PAXBP1, PCBP1, PCBP2, PCCA, PCMT1, PDCD2, PDCD5, PDCL, PDHA1, PDIA5, PDIA6, PDLIM7, PFDN1, PFDN2, PFDN4, PFDN5, PFDN6, PFKP, PFN2, PGRMC1, PGRMC2, PHGDH, PHLDB3, PI4KA, PIP4K2A, PIP4K2B, PIP4K2C, PKN2, PLBD2, PLD1, PLD2, PLOD1, PNMA2, PNPLA6, POLD1, POLR1B, POLR1C, POLR1E, POLR1F, POLR1G, PPA1, PPFIA1, PPIB, PPIC, PPIL4, PPM1G, PPP1R12A, PPP2R1A, PPP2R1B, PPP2R2A, PRAF2, PREB, PRKD1, PRKDC, PRMT2IP, PRPF19, PRPF31, PRPF38A, PRPF4, PRPF6, PRPF8, PRPS1L1, PSMA2, PSMA3, PSMB1, PSMB4, PSMB5, PSMB6, PSMC1, PSMC2, PSMC3, PSMC6, PSMD1, PSMD11, PSMD12, PSMD13, PSMD14, PSMD4, PSME3, PTBP1, PTCD3, PTK2, PTPMT1, PTPN1, PTRH1, PTRH2, PWP2, PXK, QKI, QPCTL, QSOX2, RAB11FIP1, RAB11FIP2, RAB11FIP5, RAB13, RAB5C, RAD23B, RAD50, RAE1, RANBP10, RANBP9, RAP1A, RARS1, RASA2, RBBP7, RBM25, RBMX, RCC2, RCN2, RDX, RFC4, RHBDD2, RHOT1, RHOT2, RIOX2, RMND5A, RPL10, RPL10A, RPL11, RPL13, RPL14, RPL15, RPL18, RPL22, RPL26L1, RPL27, RPL28, RPL3, RPL34, RPL35A, RPL36, RPL4, RPL5, RPL6, RPL7, RPL7A, RPL9, RPLP0, RPLP1, RPLP2, RPN1, RPN2, RPS10, RPS15, RPS15A, RPS16, RPS17, RPS19, RPS2, RPS20, RPS24, RPS3A, RPS4X, RPS4Y1, RPS6, RPS7, RPS8, RPS9, RPSA, RSL1D1, RSRC1, RUVBL1, S100A14, SACM1L, SAMHD1, SARS2, SART1, SART3, SCCPDH, SCO2, SDHA, SEC23A, SEC24C, SEC61A1, SEC61B, SEH1L, SELENON, SERBP1, SERPINB7, SF3A1, SF3B1, SF3B2, SFXN4, SIRT1, SLC16A1, SLC1A5, SLC25A22, SLC25A3, SLC25A6, SLC27A2, SLC27A4, SLC3A2, SLC7A5, SMAD2, SMAD3, SMAD9, SMU1, SMYD4, SNAP23, SNRNP200, SNRNP40, SNRNP70, SNRPB, SNRPC, SNRPD2, SNRPD3, SNW1, SNX11, SNX18, SNX33, SNX9, SPNS1, SPTLC1, SPTLC2, SQSTM1, SRP14, SRPK1, SRPRA, SRPRB, SRRM1, SRSF1, SRSF6, SRSF7, SSBP1, SSBP2, SSBP3, SSR1, SSR3, SSR4, STIP1, STK11IP, STOML2, STRN, STUB1, SUPT5H, SYNCRIP, TAF6, TAF9, TARS2, TBL1X, TBL1XR1, TBL1Y, TBL3, TCAF1, TCAF2, TCERG1, TCF25, TCP1, TECR, TFIP11, THRAP3, TIMELESS, TIMM50, TMCO1, TMEM161A, TMEM165, TMEM237, TMEM33, TMEM43, TMPO, TMX3, TNPO1, TOMM20, TOMM70, TP53, TRAF7, TRIM25, TRIM26, TRIP6, TRPT1, TTC5, TUB, TUFM, TULP3, TXNDC5, UBAC2, UBE2O, UBR5, UFD1, UFL1, UGDH, UMPS, UNC45A, UQCRC2, USP11, USP15, USP39, USP47, USP7, USP9X, UTP6, UTRN, VANGL1, VAPA, VAPB, VASP, VBP1, VCP, VDAC1, VDAC2, VDAC3, WDR11, WDR13, WDR26, WDR3, WDR36, WDR45B, WDR48, WDR55, WDR6, XRCC5, XRCC6, YME1L1, YPEL5, ZC3HAV1, ZFPL1, ZMYM1, ZNF529, ZZEF1
Column: mmc5.xlsx-Sheet1-Unnamed_0

Genes (26): ARMC9, CEP43, DCAF1, GID8, KATNAL2, MAEA, MKLN1, NOLC1, NPAT, PAFAH1B1, RANBP10, RANBP9, RELCH, RMND5A, RMND5B, SMU1, SSBP2, SSBP3, SSBP4, TAF5, TBL1X, TBL1XR1, TBL1Y, TCOF1, WDR26, WDR47
Column: mmc7.xlsx-Sheet1-Bait

Genes (24): ARMC9, DCAF1, GID8, KATNAL2, MAEA, MKLN1, NOLC1, NPAT, PAFAH1B1, RANBP10, RANBP9, RELCH, RMND5A, RMND5B, SMU1, SSBP3, SSBP4, TAF5, TBL1X, TBL1XR1, TBL1Y, TCOF1, WDR26, WDR47
Column: mmc8.xlsx-Sheet1-Bait

Genes (201): AAAS, ABCD3, ABHD12, ACAT1, ADD1, ADD3, AFG3L2, AGK, AGPS, AIFM1, AKAP10, ALDH18A1, ALDH3A2, AMPD2, ANK3, AP3D1, AP4B1, AP4E1, ARHGAP26, ARL13B, ATAD3A, ATP2A1, ATP2A2, BBS1, BBS2, BBS4, BBS5, BBS7, BBS9, CCDC8, CCT5, CDK4, CDK5, CDKAL1, CEP78, CHD4, CHSY1, CLN6, CNNM4, CPT1A, CSNK2A1, CUL4B, CUL7, CYC1, DDX41, DGKE, DICER1, DIP2B, DISC1, DKC1, DLD, DNMT1, DPM1, DYNC1H1, EARS2, EFTUD2, EIF2B4, ENPP1, ERCC2, ERCC3, FAR1, FASTKD2, FECH, FIBP, FKBP5, FKTN, FLAD1, GALK1, GLUD1, GNAI2, GNPAT, GPI, GPX1, GPX4, GYG1, GYS1, HADHA, HADHB, HLA-A, HLA-B, HMGCL, HMGCR, HNRNPA1, HSD17B10, HSD17B4, HSPA9, HSPD1, HTRA2, HUWE1, IGF2BP2, JPH1, KARS1, KIF21A, KIF2A, LEMD3, LONP1, LRPPRC, MATR3, MCM5, MCM6, MOGS, MPI, MRE11, MRPS22, MRPS34, MTPAP, MVK, MYO9B, NBN, NDE1, NDUFA13, NDUFS1, NDUFS3, NEK9, NFKBIL1, NHP2, NOP56, NPM1, NR3C1, NUP62, OBSL1, OCRL, ORC4, P3H1, P4HA2, P4HB, PARN, PCCA, PDHA1, PHGDH, PI4KA, PLD1, PLOD1, PNPLA6, POLD1, POLR1C, PPIB, PPP2R1A, PPP2R1B, PRKD1, PRKDC, PRPF31, PRPF4, PRPF6, PRPF8, PSMD12, PTRH2, RAD50, RARS1, RBMX, RPL11, RPL15, RPL27, RPL35A, RPL5, RPS10, RPS17, RPS24, RPS7, RPSA, SAMHD1, SARS2, SCO2, SDHA, SEC23A, SEC61A1, SELENON, SERPINB7, SF3B1, SFXN4, SLC16A1, SLC25A22, SLC27A4, SMAD3, SMAD9, SNRNP200, SNRPB, SPTLC1, SPTLC2, SQSTM1, SSR4, STUB1, TAF6, TARS2, TBL1XR1, TECR, TIMM50, TMCO1, TMEM165, TMEM43, TP53, TUFM, UMPS, UQCRC2, USP9X, VANGL1, VCP, WDR11, WDR26, WDR36, YME1L1
Column: mmc9.xlsx-Sheet1-Prey

Genes (50): ACSL3, AFDN, ARHGAP26, ARNT, ATP1A1, BCLAF1, BIRC6, CCDC6, CDK4, CHD4, DDX5, DICER1, DNAJB1, EIF3E, ERCC2, ERCC3, EZR, GMPS, GTF2I, HLA-A, HNRNPA2B1, HSP90AA1, HSP90AB1, IGF2BP2, MSN, NBN, NPM1, PABPC1, PAFAH1B2, PCBP1, POLD1, PPP2R1A, PRKD1, QKI, RAD50, RPL10, RPL22, RPL5, RPN1, SDHA, SF3B1, SMAD2, SMAD3, STRN, TBL1XR1, THRAP3, TP53, TRAF7, UBR5, USP9X
Column: mmc10.xlsx-Sheet1-Gene_Symbol; mmc10.xlsx-Sheet2-prey

Genes (16): ALK, BCL6, ERAS, ETV1, ETV4, ETV6, IGH, KMT2A, MECOM, MYB, NTRK1, PRKACA, ROS1, RSPO3, RUNX1, USP6
Column: mmc10.xlsx-Sheet1-Translocation_Partner

Genes (21): ARMC9, DCAF1, GID8, KATNAL2, MAEA, NOLC1, NPAT, PAFAH1B1, RANBP10, RANBP9, RELCH, RMND5A, RMND5B, SMU1, SSBP3, SSBP4, TAF5, TBL1X, TBL1Y, TCOF1, WDR26
Column: mmc10.xlsx-Sheet2-bait

Paper: PMC12648486
